Paper: PMC12507422
Source: Rummagene, which extracts columns of genes from supplementary tables. Genes are given as human symbols even where the study used another organism, and not in the table's order.

Column: ACEL-24-e70187-s002.xlsx-deg_fdr_0_01-gene
Genes (218): CELF2 MEOX1 TRNP1 COL11A1 TFAP2A GBP2 HOXD9 KLF5 GULP1 SERPINA4 IRX5 S100A6 BHLHE41 GRIK3 ADAP1 ZIC2 PRSS2 NPIPA3 NEFM BTG2 HLA-DMB RUNX1 NRN1 LY75 DNER MALT1 CAPN6 ALDH2 FXYD3 TTYH2 ACOX1 BCAM TRIB2 FRMD4A GCNT3 AHR KIRREL1 CARD11 MT-ND1 PGM5 NAGPA UGDH PPP1R1B MAL RAPGEF3 G6PD VSIG1 TNC SLIT2 SMIM11 PCDH10 SLCO2B1 L1TD1 FAM110C LYZ SPTBN1 MGAT4B DUSP4 MT-ND6 CTSA ADCY5 CAPN8 NR0B2 LAD1 RHOB KALRN KRT8 IFI44L HAS2 IGFBP6 ZIC5 LIPH PRSS53 LPCAT3 ANXA5 CPXM2 GNB4 KRT19 LAMA2 AKR1C2 TSHZ1 ETFB FGFR1 LAMA4 COL4A1 CEACAM6 POF1B CREB3L3 ITGB4 THBS1 CHCHD10 EMX2 KCNJ16 PPARGC1B SORCS2 ACAA2 CDC42EP1 IVNS1ABP CKMT1B ANXA10 PLCD3 IL17RD C1orf116 MT2A PYGM HBEGF PLCB1 NKX6-1 GALNT5 AFAP1L2 TXNRD1 SERPINB1 DPY19L2 HOXD8 IFITM2 KLF2 REEP6 SMIM14 CXCL8 NXPH4 RFLNA CAPN2 PCP4 KIF13B TSPAN8 MMP15 DTX4 SLC16A2 FBN2 UPK1B IQGAP2 ONECUT3 ABCC3 CFI CPXM1 PAX8 BACE2 PLXND1 SEMA3C HLA-B CLU LGI2 CLDN3 DSE SYTL2 CXCL16 ZBTB7C NBEAL2 PHETA1 RASA3 GPX3 LRP5 ANO1 EFHD2 SUSD1 COL4A2 MXD1 AEBP1 MDFI CDON FAM20C SQOR ZFP36 CRMP1 LDLR EPS8L3 GH1 ADGRL4 NCOA7 DRC1 VILL LAMA3 SLC16A12 FSTL1 PXDN AIF1L GDF15 CADM1 STRA6 SLC29A1 RCN1 THSD4 MUC5AC CHI3L1 LIMCH1 TMTC1 MISP RETSAT PIEZO2 CERCAM PLOD2 FREM1 GFRA1 IFITM3 HMGA2 ZNF423 KCP ADAM28 KLF6 GPRIN1 CYP1B1 KCNJ2 SLC26A2 ADAM9 LZTS1 NID1 FGF18 DCDC2 MVP CTSE SPINK1 C1QL2 DENND2A GPC3 PRSS12 OAS1 CYP2S1 SH3GL3
